Paper: PMC11987712
Source: Rummagene, which extracts columns of genes from supplementary tables. Genes are given as human symbols even where the study used another organism, and not in the table's order.

Column: fphar-16-1469949.nxml-TABLE_5-Id
Genes (14): PROM2, BAG1, NFE2, SARM1, TOGARAM2, SPINT1, ITGAX, SLCO2A1, PRDM16, EN2, NRG1, RGS5, HTRA3, IHH
